Gene lists read by software from the paper's tables and supplementary files (Rummagene). Names were converted to human gene symbols, whatever the organism studied; row order is not kept.

Genes (1776): ABCA1, ABCB1, ABCB11, ABCC1, ABCC2, ABCC3, ABCC4, ABCE1, ABCF3, ABCG2, ABCG4, ABL1, ABRAXAS1, ACACA, ACD, ACE, ACP3, ACRBP, ACRV1, ACTA2, ACTB, ACTC1, ACTN4, ACVR1, ACVR1B, ADA, ADAM10, ADAM12, ADAM17, ADAM9, ADAMTS3, ADAR, ADAT1, ADGRB3, ADH1B, ADH1C, ADIPOQ, ADRM1, AFP, AGBL4, AGER, AGO2, AGR2, AGR3, AGTR1, AHCY, AHR, AIFM1, AIP, AKAP1, AKAP9, AKR1C3, AKT1, AKT2, AKT3, ALB, ALCAM, ALDH1A1, ALDH2, ALDH7A1, ALDOA, ALK, ALOX12, ALOX5, ALPP, AMACR, AMER1, ANGPT1, ANGPT2, ANO1, ANO9, ANPEP, ANXA1, ANXA2, ANXA5, AOPEP, APAF1, APC, APEX1, APOB, APOE, AR, ARAF, ARAP3, AREG, AREL1, ARG1, ARHGAP20, ARHGEF15, ARHGEF25, ARID1A, ARID1B, ARMC12, ARNT, ARPP21, ASPRV1, ASXL1, ATAD2, ATF3, ATG13, ATM, ATP2B4, ATP4A, ATP6V0A1, ATP7B, ATR, ATRX, AURKA, AURKB, AXIN1, AXIN2, AXL, B2M, BAD, BAG1, BAK1, BAP1, BARD1, BAX, BBC3, BCAR1, BCAR3, BCL10, BCL2, BCL2A1, BCL2L1, BCL2L11, BCL2L2, BCL3, BCL6, BCOR, BCR, BDNF, BECN1, BID, BIRC2, BIRC3, BIRC5, BIRC7, BIVM-ERCC5, BLACAT1, BLCAP, BLM, BLTP2, BMI1, BMP2, BMP4, BMP6, BMP7, BMPR1A, BMPR2, BNIP3, BNIP5, BRAF, BRCA1, BRCA2, BRD4, BRF1, BRF2, BRINP1, BRIP1, BRMS1, BRMS1L, BSCL2, BSG, BTBD16, BTG2, BTK, BTNL2, BTRC, BUB1, BUB1B, BUB3, C11orf65, C20orf204, C3AR1, C8orf44-SGK3, CA9, CABIN1, CACNA2D1, CADM1, CADPS, CAGE1, CALCA, CALR, CAMTA1, CAND1, CARD11, CARS2, CASP1, CASP10, CASP2, CASP3, CASP7, CASP8, CASP9, CASR, CAST, CASZ1, CAT, CAV1, CBFB, CBL, CBLB, CBLC, CBS, CBY1, CCDC171, CCK, CCKBR, CCL2, CCL20, CCL5, CCN1, CCN2, CCNA1, CCNA2, CCNB1, CCNB2, CCND1, CCND2, CCND3, CCNE1, CCNE2, CCNG1, CCNH, CCR2, CCR5, CCR7, CD163, CD19, CD24, CD27, CD274, CD276, CD28, CD34, CD36, CD4, CD40, CD40LG, CD44, CD46, CD47, CD55, CD59, CD70, CD79A, CD79B, CD80, CD82, CD86, CD8A, CD9, CDC20, CDC25A, CDC25B, CDC25C, CDC27, CDC42, CDC73, CDH1, CDH13, CDH17, CDH2, CDH3, CDH5, CDK1, CDK12, CDK2, CDK4, CDK6, CDK7, CDK8, CDKN1A, CDKN1B, CDKN1C, CDKN2A, CDKN2AIP, CDKN2B, CDKN2C, CDKN3, CDX2, CEACAM1, CEACAM3, CEACAM5, CEBPA, CEBPB, CEMIP, CEP57, CFAP43, CFLAR, CFTR, CHAC1, CHD1, CHEK1, CHEK2, CHGA, CHGB, CHI3L1, CHKA, CHRNA3, CHRNA5, CHUK, CIP2A, CKAP5, CKS1B, CLDN1, CLDN3, CLDN4, CLDN7, CLDND1, CLPTM1L, CLU, CNTFR, COL18A1, COL1A1, COL3A1, COMT, COPS5, COPS6, CP, CPA1, CPS1, CREB1, CREBBP, CRNN, CRP, CSAD, CSF1, CSF1R, CSF2, CSF3, CSF3R, CSK, CSMD2, CSMD3, CSNK1A1, CSNK2A1, CSNK2A2, CT45A1, CT45A10, CT45A2, CT45A3, CT45A5, CT45A6, CT45A7, CT45A8, CT45A9, CT47A1, CT47A10, CT47A11, CT47A12, CT47A2, CT47A3, CT47A4, CT47A5, CT47A6, CT47A7, CT47A8, CT47A9, CT47B1, CT55, CT83, CTAG1A, CTAG1B, CTAG2, CTBP1, CTC1, CTCF, CTLA4, CTNNA1, CTNNA2, CTNNA3, CTNNB1, CTNND1, CTRC, CTSB, CTSD, CTSE, CTSL, CTTN, CUBN, CUL1, CUX1, CXADR, CXCL1, CXCL10, CXCL12, CXCL5, CXCL8, CXCR1, CXCR2, CXCR3, CXCR4, CYCS, CYLD, CYP11B1, CYP17A1, CYP19A1, CYP1A1, CYP1A2, CYP1B1, CYP24A1, CYP27B1, CYP2A6, CYP2C19, CYP2D6, CYP3A4, CYP3A5, CYSLTR1, DAB2IP, DAPK1, DAXX, DCC, DCK, DCN, DCTN5, DDB2, DDIT3, DDR1, DDR2, DDX3X, DDX41, DDX5, DEK, DGCR6L, DHFR, DHX29, DIABLO, DICER1, DIS3L, DIS3L2, DKC1, DLC1, DLEC1, DLL1, DMBT1, DMD, DMTF1, DNAH3, DNAH8, DNAH9, DNMT1, DNMT3A, DNMT3B, DNTT, DOK7, DOT1L, DPH7, DPP4, DPPA4, DPYD, DROSHA, DSC2, DSCAML1, DSG2, DSP, DUSP1, DVL1, E2F1, E2F2, E2F3, E2F4, EBAG9, ECT2, EDN1, EDNRA, EED, EFCAB6, EFNA1, EFNA3, EGF, EGFR, EGLN1, EGR1, EHBP1, EHMT2, EIF1AX, EIF2AK2, EIF2AK3, EIF2B5, EIF3E, EIF4A1, EIF4E, EIF4EBP1, EIF4G3, ELAC2, ELANE, ELAVL1, ELK1, EML4, EMSY, ENG, ENO1, ENO2, ENOX1, ENPP7, ENTPD3, ENTREP1, EP300, EPAS1, EPCAM, EPHA1, EPHA2, EPHA3, EPHA5, EPHA7, EPHB2, EPHB4, EPHX1, EPO, EPOR, ERBB2, ERBB3, ERBB4, ERCC1, ERCC2, ERCC3, ERCC4, ERCC5, ERCC6, EREG, ERG, ERVH48-1, ESR1, ESR2, ESRRA, ETS1, ETV1, ETV4, ETV5, ETV6, EWSR1, EXO1, EXOC2, EXT1, EXT2, EZH2, EZR, F2R, F2RL1, F3, FADD, FAM13C, FAN1, FANCA, FANCB, FANCC, FANCD2, FANCD2OS, FANCE, FANCF, FANCG, FANCI, FANCL, FANCM, FAP, FAS, FASLG, FASN, FAT3, FAXC, FBN1, FBXO11, FBXO32, FBXW7, FEN1, FGD2, FGF1, FGF10, FGF19, FGF2, FGF3, FGF4, FGF5, FGF6, FGF7, FGF8, FGF9, FGFR1, FGFR2, FGFR3, FGFR4, FH, FHIT, FLCN, FLT1, FLT3, FLT4, FN1, FOLH1, FOLR1, FOS, FOSL1, FOXA1, FOXE1, FOXH1, FOXM1, FOXO1, FOXO3, FOXP1, FOXP2, FOXP3, FPR1, FSCN1, FTO, FUBP1, FUS, FZD3, G6PD, GABRA6, GABRB2, GABRG1, GADD45A, GADD45B, GALNT12, GAPDH, GAPDHS, GAST, GATA1, GATA2, GATA3, GATA4, GDF10, GDF15, GEN1, GFRA3, GHRL, GJA1, GJB2, GLI1, GLI2, GLI3, GLS, GLUL, GNA11, GNAQ, GNAS, GNE, GNG3, GNGT1, GNRH1, GNRHR, GPC3, GPC6, GPER1, GPI, GPR26, GPR55, GPSM2, GPX1, GPX4, GRB2, GRB7, GREB1, GREM1, GRM8, GRP, GRPR, GRWD1, GSK3B, GSN, GSTA1, GSTM1, GSTM3, GSTP1, GSTT1, GUSB, GZMB, H1-3, H2AX, H3-3A, HABP2, HAND2, HAS2, HAVCR2, HBEGF, HDAC1, HDAC2, HDAC3, HDAC4, HDAC6, HDAC9, HEPACAM2, HERC2, HEY1, HFE, HGF, HIC1, HIF1A, HIP1, HIPK4, HK2, HLA-A, HLA-B, HLA-C, HLA-DQA1, HLA-DQB1, HLA-DRB1, HLA-G, HMGA1, HMGA2, HMGB1, HMGCR, HMMR, HMOX1, HNF1A, HNF1B, HNF4A, HNRNPA1, HNRNPA2B1, HNRNPK, HOXA10, HOXA11, HOXA13, HOXA9, HOXB13, HPGD, HPN, HPRT1, HPSE, HRAS, HSD17B1, HSF1, HSP90AA1, HSP90AB1, HSP90B1, HSPA1A, HSPA4, HSPA5, HSPA8, HSPA9, HSPB1, HSPD1, HTATIP2, HTR2C, ICAM1, ICOS, ID1, ID3, ID4, IDH1, IDH2, IDO1, IFI27, IFNA1, IFNA2, IFNB1, IFNG, IGF1, IGF1R, IGF2, IGF2BP1, IGF2BP3, IGF2R, IGFBP1, IGFBP2, IGFBP3, IGFBP5, IGFBP6, IGFBP7, IGSF9B, IKBKB, IKBKE, IKBKG, IKZF1, IKZF3, IL10, IL11, IL12RB1, IL13, IL13RA2, IL15, IL16, IL17A, IL18, IL1A, IL1B, IL1R1, IL1RN, IL2, IL24, IL2RA, IL2RB, IL3, IL33, IL4, IL4R, IL5, IL6, IL6R, IL6ST, IL7, IL7R, ILK, ING1, ING4, INHBA, INPP4B, INS, INS-IGF2, INSR, INTS3, INTS7, IQANK1, IQGAP1, IRAK4, IRF1, IRF4, IRGQ, IRS1, IRS2, ISG15, ITCH, ITGA2, ITGA3, ITGA5, ITGA6, ITGAD, ITGAV, ITGB1, ITGB3, ITGB4, ITIH5, ITK, ITPRIPL1, JAG1, JAK1, JAK2, JAK3, JAZF1, JUN, JUND, JUP, KAT2B, KAT5, KAT7, KATNAL2, KCNB2, KCNF1, KCNH2, KCNJ4, KCNN3, KCNQ1, KDM1A, KDM3A, KDM4B, KDM5A, KDM5B, KDM5C, KDM6A, KDR, KEAP1, KIAA1755, KIF12, KIF16B, KIF1B, KIR2DL3, KIR3DL1, KISS1, KIT, KITLG, KLC1, KLF4, KLF5, KLF6, KLHL20, KLK10, KLK15, KLK2, KLK3, KLK4, KLK6, KLK7, KLLN, KLRK1, KMT2A, KMT2C, KMT2D, KPRP, KRAS, KREMEN1, KRT14, KRT18, KRT19, KRT20, KRT33A, KRT5, KRT7, KRT8, L1CAM, LAG3, LAMA5, LAMC2, LARP1B, LASP1, LATS1, LATS2, LCN2, LCP1, LDHA, LDLR, LDOC1, LEF1, LEFTY2, LEP, LEPR, LGALS1, LGALS3, LGALS3BP, LGR5, LIF, LIFR, LIG1, LIG4, LMAN1L, LMNA, LMO1, LOX, LPAR1, LPAR2, LRP1, LRP1B, LRP6, LRRC56, LRRC74B, LRRK2, LTA, LYN, LZTR1, LZTS1, MACC1, MACF1, MAD1L1, MAD2L1, MAF, MAGEA1, MAGEA3, MAGEA4, MAGEC2, MAGI2, MALT1, MAMDC2, MAML1, MAP2K1, MAP2K2, MAP2K3, MAP2K4, MAP3K1, MAP3K14, MAP3K6, MAP3K7, MAP3K8, MAP7, MAPK1, MAPK10, MAPK14, MAPK3, MAPK8, MAPK9, MAPT, MAS1L, MAX, MBD4, MC1R, MCC, MCL1, MCM2, MCM3, MCM4, MCM7, MDM2, MDM4, MECOM, MED1, MED12, MELK, MEN1, MET, METTL3, MGMT, MIER3, MIF, MINPP1, MITF, MKI67, MLH1, MLH3, MME, MMP1, MMP10, MMP11, MMP12, MMP13, MMP14, MMP2, MMP3, MMP7, MMP8, MMP9, MPL, MPO, MRE11, MRPL46, MRTFA, MSH2, MSH3, MSH5, MSH6, MSLN, MSMB, MSN, MSR1, MST1R, MT-CO1, MT-CYB, MT-ND1, MT2A, MTA1, MTAP, MTBP, MTDH, MTHFD1, MTHFR, MTOR, MTR, MTRR, MTUS1, MUC1, MUC16, MUC17, MUC2, MUC4, MUC5AC, MUC6, MUTYH, MVP, MXI1, MXRA5, MYB, MYBL2, MYBPC3, MYC, MYCBP2, MYCL, MYCN, MYD88, MYH11, MYLK, MYO16, MYO18A, MYO1B, MYRF, NAA10, NAMPT, NANOG, NAPB, NAT1, NAT2, NBN, NCAM1, NCOA1, NCOA2, NCOA3, NCOA4, NCOR1, NCOR2, NDRG1, NECAP2, NEK2, NEK8, NEK9, NELL1, NES, NETO2, NF1, NF2, NFATC1, NFE2L2, NFKB1, NFKB2, NFKBIA, NGF, NGFR, NIPA2, NKX2-1, NKX3-1, NME1, NNMT, NOP10, NOS2, NOS3, NOTCH1, NOTCH2, NOTCH3, NOTCH4, NPM1, NQO1, NQO2, NR1H2, NR3C1, NR4A1, NRAS, NRCAM, NRG1, NRP1, NRP2, NSD1, NSD2, NSUN2, NT5E, NTHL1, NTN4, NTPCR, NTRK1, NTRK2, NTRK3, NUCLEOLIN, NUMB, NUP214, NUP98, NUTM1, NWD1, ODC1, OGG1, OLA1, OPCML, OR14A16, OR1S2, OR2T1, OR2Z1, OR4C12, OR5AC2, OR5L1, OR6K2, OR8K3, OSM, OXA1L, PAH, PAICS, PAK1, PAK4, PALB2, PALLD, PALM2AKAP2, PARD3, PARP1, PAWR, PAX5, PAX8, PBOV1, PBRM1, PBX1, PCBP1, PCDHA1, PCDHA10, PCDHA2, PCDHA4, PCDHA5, PCDHA6, PCDHA7, PCDHA8, PCDHA9, PCDHB1, PCGF2, PCLAF, PCM1, PCNA, PCSK9, PDCD1, PDCD1LG2, PDCD4, PDE7B, PDGFA, PDGFB, PDGFRA, PDGFRB, PDGFRL, PDK1, PDP2, PDPK1, PDPN, PDZRN3, PEBP1, PECAM1, PEG10, PELP1, PGBD3, PGF, PGR, PHB1, PHB2, PHF2, PHLPP1, PHOX2B, PIGH, PIK3C3, PIK3CA, PIK3CB, PIK3CD, PIK3CG, PIK3R1, PIK3R2, PIK3R3, PIM1, PIM2, PIN1, PIP, PKD2L1, PKHD1, PKM, PKN1, PKP2, PLA2G2A, PLAG1, PLAT, PLAU, PLAUR, PLB1, PLCG1, PLCG2, PLEKHG1, PLEKHG4B, PLG, PLK1, PLK2, PML, PMS1, PMS2, PODN, POLB, POLD1, POLE, POLH, POLK, POLN, POMC, POSTN, POT1, POU5F1, POU5F1B, PPARA, PPARD, PPARG, PPM1D, PPM1L, PPP1R3C, PPP2CA, PPP2R1A, PPP2R1B, PPP2R2A, PPP2R5C, PPP6R2, PPRC1, PRC1, PRDM1, PRDM2, PREX2, PRF1, PRKAA1, PRKACA, PRKAR1A, PRKCA, PRKCB, PRKCD, PRKCE, PRKCI, PRKD1, PRKDC, PRKN, PRL, PRLR, PRMT1, PROM1, PRPF8, PRSS1, PRSS21, PRSS22, PRSS8, PSCA, PSG2, PSMB8, PTCH1, PTCH2, PTEN, PTGER4, PTGFR, PTGS1, PTGS2, PTH, PTHLH, PTK2, PTK2B, PTK6, PTN, PTP4A3, PTPN11, PTPN12, PTPN13, PTPN21, PTPN3, PTPN6, PTPRC, PTPRD, PTPRJ, PTPRK, PTTG1, PXDN, PXN, PYCR1, PYHIN1, RABL3, RAC1, RACK1, RAD21, RAD50, RAD51, RAD51B, RAD51C, RAD51D, RAD52, RAD54B, RAD54L, RAF1, RAG1, RARA, RARB, RARS1, RASA1, RASA2, RASAL2, RASSF1, RB1, RB1CC1, RBAK, RBBP8, RBFOX1, RBFOX2, RBM15, RBX1, RCVRN, RECK, RECQL, RECQL4, RECQL5, REL, RELA, RELB, RERGL, REST, RET, REV3L, RHBDF2, RHEB, RHO, RHOA, RHOB, RHOBTB2, RHOC, RICTOR, RINT1, RIOX2, RIPK1, RLIM, RMI1, RNASEL, RNF43, RNF6, ROBO1, ROCK1, ROS1, RPL10L, RPL11, RPL5, RPS19, RPS20, RPS27A, RPS6KB1, RPS6KC1, RPSA, RPTOR, RRAS, RRAS2, RREB1, RRM1, RRM2, RSPO2, RSPO3, RTEL1, RUNX1, RUNX1T1, RUNX2, RUNX3, RXRA, RYR1, RYR2, S100A2, S100A4, S100A6, S100A8, S100A9, S1PR2, SACK1C, SBDS, SBNO1, SCAI, SCG5, SCN11A, SCRN1, SCUBE3, SDC1, SDC4, SDHA, SDHAF2, SDHB, SDHC, SDHD, SELE, SEPTIN9, SERPINA1, SERPINB2, SERPINB3, SERPINB4, SERPINB5, SERPINE1, SERPINF1, SETBP1, SETD2, SEZ6L, SF3B1, SF3B2, SF3B3, SFN, SFRP1, SFRP2, SFRP4, SFTPA2, SGK1, SGK2, SH2B3, SHBG, SHC1, SHCBP1L, SHH, SHMT1, SIGIRR, SIRT1, SIRT3, SKIL, SKP1, SKP2, SLC12A3, SLC13A3, SLC16A1, SLC19A1, SLC1A5, SLC25A47, SLC29A1, SLC2A1, SLC34A2, SLC35G1, SLC45A3, SLC46A3, SLC5A5, SLC67A1, SLC6A9, SLC8A3, SLC9A9, SLMAP, SLX4, SMAD2, SMAD3, SMAD4, SMAD7, SMARCA2, SMARCA4, SMARCB1, SMARCE1, SMC1A, SMC3, SMIM31, SMKR1, SMO, SMUG1, SNAI1, SNAI2, SNCG, SOCS1, SOCS2, SOCS3, SOD1, SOD2, SORBS1, SORCS1, SOX10, SOX11, SOX2, SOX4, SOX5, SOX9, SP1, SPAAR, SPARC, SPATA18, SPDEF, SPEN, SPHK1, SPINK1, SPINT1, SPINT2, SPOP, SPP1, SPRED1, SQSTM1, SRA1, SRC, SRD5A1, SRD5A2, SRGAP1, SRP72, SRSF2, SSBP2, SST, SSTR1, SSTR2, SSX1, SSX2, ST14, STAG2, STARD13, STAT1, STAT3, STAT5A, STAT5B, STAT6, STEAP4, STIL, STK11, STK33, STK4, STMN1, STRADB, STS, STUB1, STX8, SUFU, SULF1, SULT1A1, SUZ12, SV2B, SYK, SYNE1, SYNGR1, SYP, TACC1, TACC3, TACSTD2, TAS2R20, TBL1XR1, TBX20, TBX3, TCERG1, TCF3, TCF4, TCF7, TCF7L2, TCIM, TEK, TERF1, TERF2, TERF2IP, TERT, TET2, TF, TFAP2A, TFDP1, TFE3, TFF1, TFF2, TFF3, TFG, TFRC, TG, TGFA, TGFB1, TGFB2, TGFB3, TGFBR1, TGFBR2, TGFBR3, TGIF1, TGM2, THADA, THBS1, THBS2, THBS3, THBS4, THPO, THSD7B, THY1, TIAM1, TIGIT, TIMP1, TIMP2, TIMP3, TINCR, TINF2, TJP1, TK1, TKT, TLR2, TLR4, TLR9, TMCO5A, TMEFF2, TMEM127, TMEM238L, TMEM43, TMEM91, TMPRSS2, TNC, TNF, TNFAIP3, TNFRSF10A, TNFRSF10B, TNFRSF10C, TNFRSF10D, TNFRSF11A, TNFRSF11B, TNFRSF14, TNFRSF19, TNFRSF1A, TNFRSF1B, TNFRSF8, TNFRSF9, TNFSF10, TNFSF11, TNNT2, TOE1, TOP2A, TOP2B, TOX3, TP53, TP53BP1, TP53I3, TP63, TP73, TPM1, TPP1, TPX2, TRAF2, TRAF3, TRAF5, TRAF6, TRB, TRIM24, TRIM28, TRIM34, TRIO, TRIP12, TRIP13, TRPC4, TRPM3, TRRAP, TSC1, TSC2, TSG101, TSHR, TSHZ3, TSNAXIP1, TSPAN31, TSPAN5, TTK, TUBB, TUBB3, TUG1, TUNAR, TWIST1, TXN, TXNRD1, TYK2, TYMP, TYMS, TYR, U2AF1, U2AF2, UBE2C, UBE2T, UGT1A1, UHRF1, UIMC1, UNC79, URB2, USP16, USP28, USP48, USP7, VCAM1, VCAN, VDR, VEGFA, VEGFB, VEGFC, VEGFD, VHL, VIM, VTCN1, VTI1A, VTN, WAS, WDFY3, WDR49, WEE1, WFDC2, WIF1, WNK2, WNT1, WNT10B, WNT2, WNT3, WNT3A, WNT5A, WRAP53, WRN, WT1, WWOX, WWTR1, XAGE1A, XAGE1B, XBP1, XDH, XIAP, XPA, XPC, XPO1, XRCC1, XRCC2, XRCC3, XRCC4, XRCC5, XRCC6, YAP1, YBX1, YTHDC2, YWHAE, YY1, ZBED4, ZDHHC8, ZEB1, ZEB2, ZFHX3, ZKSCAN1, ZMAT3, ZNF100, ZNF136, ZNF184, ZNF217, ZNF224, ZNF226, ZNF276, ZNF287, ZNF304, ZNF419, ZNF431, ZNF473, ZNF48, ZNF534, ZNF560, ZNF595, ZNF703, ZNF717, ZNF772, ZNF776, ZP4, ZSCAN2
Column: Table2.xlsx-Table_S2-Table_S2_GeneCards_Search_Results_for_Cancers

Paper: PMC13343530
